Paper: PMC10318836
Source: Rummagene, which extracts columns of genes from supplementary tables. Genes are given as human symbols even where the study used another organism, and not in the table's order.

Column: 12575_2023_213_MOESM1_ESM.docx-2-Primer_sequence
Caption: Four GC cell lines (SGC790**1**)  Additional file 1: Table S1. Primers sequencesused for plasmid construction. Table S2. shRNAsequences used in this study. Table S3. Primersused for RT- PCR in this study. Table S4. List of LINC00853 target transcription factors byPROMO database. Fig S1. RT-PCRvalidation of AL353693.1, LINC-ISX-3, LINC00475, LINC00853, and LINC01637 in 7adjacent normal tissues, premalignant tissues and GC tissues. N: adjacentnormal tissues; P: Premalignant tissues; T: GC tissues. The tissue sampleswere collected from patients in Hospital of Chengdu University of TCM (Chengdu,China). *p<0.05; **p<0.01. Fig S2. The transfectionefficiency of PDZK1IP1 shRNA and PDZK1IP1overexpression lentiviruses was validated by RT-PCR in MGC803 (A) and MKN-78 (B)cells. (n=3). Data were presented as mean ± SD. **p<0.01. Fig S3. The transfectionefficiency of FOXP3 shRNA and FOXP3 overexpression lentiviruses was validatedby RT-PCR in MGC803 (A) and MKN-78 (B) cells. (n=3). Data werepresented as mean ± SD. **p<0.01
Genes (7): POU5F1, SOX2, NANOG, GAPDH, KLF4, FOXP3, PDZK1IP1

Column: 12575_2023_213_MOESM1_ESM.docx-3-Target_protein
Genes (6): TP53, HOXD10, FOXP3, STAT4, YY1, HOXD9
